Source: Rummagene, which extracts columns of genes from supplementary tables. Genes are given as human symbols even where the study used another organism, and not in the table's order.

Genes (25): ATOH7 BEST1 CABP5 CRX GAD1 GAPDH GRIA1 GRIA2 GRIN1 LHX2 ONECUT2 PAX6 RAX RCVRN RLBP1 RPLP0 SIX3 SIX6 SLC17A6 SLC17A7 SLC17A8 SYN1 TACR1 TUBB3 VSX2
Column: 40478_2024_1920_MOESM1_ESM.pdf-0-GENE

Paper: PMC11780910
